Gene lists read by software from the paper's tables and supplementary files (Rummagene). Names were converted to human gene symbols, whatever the organism studied; row order is not kept.

Genes (8): GAPDH LDHA MMP13 MMP2 MMP9 TBP TNC TNMD
Column: mmc2.docx-0-Gene_name

Paper: PMC6896678
